Paper: PMC10031682
Gene lists read by software from the paper's tables and supplementary files (Rummagene). Names were converted to human gene symbols, whatever the organism studied; row order is not kept.

Column: jpsa-60-2023009.nxml--TLR
Caption: and epithelial cells. In humans, 10 TLRs, namely TLR1–10, have been isolated to date (**Table 1**)  Summary of human TLRs and their ligandsTLR1TLR2LTAZymosanTLR3Poly I:CTLR4TLR5TLR6TLR7ImidazoquinolineResiquimodImiquimodTLR8TLR9TLR10
Genes (11): LTA TLR1 TLR10 TLR2 TLR3 TLR4 TLR5 TLR6 TLR7 TLR8 TLR9
